Gene lists read by software from the paper's tables and supplementary files (Rummagene). Names were converted to human gene symbols, whatever the organism studied; row order is not kept.

Genes (678): A1CF, ABI1, ABL1, ABL2, ACSL3, ACSL6, ACVR1, ACVR2A, AFF1, AFF3, AFF4, AKAP9, AKT1, AKT2, AKT3, ALDH2, ALK, AMER1, ANK1, APC, APOBEC3B, AR, ARAF, ARHGAP26, ARHGAP5, ARHGEF10, ARHGEF10L, ARHGEF12, ARID1A, ARID1B, ARID2, ARNT, ASPSCR1, ASXL1, ASXL2, ATIC, ATM, ATP1A1, ATP2B3, ATR, ATRX, AXIN1, AXIN2, B2M, BAP1, BARD1, BAX, BAZ1A, BCL10, BCL11A, BCL11B, BCL2, BCL2L12, BCL3, BCL6, BCL7A, BCL9, BCL9L, BCLAF1, BCOR, BCORL1, BCR, BIRC3, BIRC6, BLM, BMP5, BMPR1A, BRAF, BRCA1, BRCA2, BRD3, BRD4, BRIP1, BTK, BUB1B, CACNA1D, CALR, CAMTA1, CANT1, CARD11, CARS1, CASP3, CASP8, CASP9, CBFA2T3, CBFB, CBL, CBLB, CBLC, CCDC6, CCNB1IP1, CCNC, CCND1, CCND2, CCND3, CCNE1, CCR7, CD209, CD274, CD28, CD74, CD79A, CD79B, CDC73, CDH1, CDH10, CDH11, CDH17, CDK12, CDK4, CDK6, CDKN1A, CDKN1B, CDKN2A, CDKN2C, CDX2, CEBPA, CEP43, CHCHD7, CHD2, CHD4, CHEK2, CHIC2, CHST11, CIC, CIITA, CLIP1, CLP1, CLTC, CLTCL1, CNBD1, CNBP, CNOT3, CNTNAP2, COL1A1, COL2A1, COL3A1, CPEB3, CREB1, CREB3L1, CREB3L2, CREBBP, CRLF2, CRNKL1, CRTC1, CRTC3, CSF1R, CSF3R, CSMD3, CTCF, CTNNA2, CTNNB1, CTNND1, CTNND2, CUL3, CUX1, CXCR4, CYLD, CYP2C8, CYSLTR2, DAXX, DCAF12L2, DCC, DCTN1, DDB2, DDIT3, DDR2, DDX10, DDX3X, DDX5, DDX6, DEK, DGCR8, DICER1, DNAJB1, DNM2, DNMT3A, DROSHA, EBF1, ECT2L, EED, EGFR, EIF1AX, EIF3E, EIF4A2, ELF3, ELF4, ELK4, ELL, ELN, EML4, EP300, EPAS1, EPHA3, EPHA7, EPS15, ERBB2, ERBB3, ERBB4, ERC1, ERCC2, ERCC3, ERCC4, ERCC5, ERG, ESR1, ETNK1, ETV1, ETV4, ETV5, ETV6, EWSR1, EXT1, EXT2, EZH2, EZR, FAM131B, FAM135B, FAM47C, FANCA, FANCC, FANCD2, FANCE, FANCF, FANCG, FAS, FAT1, FAT3, FAT4, FBLN2, FBXO11, FBXW7, FCGR2B, FCRL4, FEN1, FES, FEV, FGFR1, FGFR2, FGFR3, FGFR4, FH, FHIT, FIP1L1, FKBP9, FLCN, FLI1, FLNA, FLT3, FLT4, FNBP1, FOXA1, FOXL2, FOXO1, FOXO3, FOXO4, FOXP1, FOXR1, FSTL3, FUBP1, FUS, GAS7, GATA1, GATA2, GATA3, GLI1, GMPS, GNA11, GNAQ, GNAS, GOLGA5, GOPC, GPC3, GPC5, GPHN, GRIN2A, GRM3, H3-3A, H3-3B, H3C2, H4C9, HERPUD1, HEY1, HIF1A, HIP1, HLA-A, HLF, HMGA1, HMGA2, HNF1A, HNRNPA2B1, HOOK3, HOXA11, HOXA13, HOXA9, HOXC11, HOXC13, HOXD11, HOXD13, HRAS, HSP90AA1, HSP90AB1, ID3, IDH1, IDH2, IGF2BP2, IKBKB, IKZF1, IL2, IL21R, IL6ST, IL7R, IRF4, IRS4, ISX, ITGAV, ITK, JAK1, JAK2, JAK3, JAZF1, JUN, KCNJ5, KDM5A, KDM5C, KDM6A, KDR, KDSR, KEAP1, KIAA1549, KIF5B, KIT, KLF4, KLF6, KLK2, KMT2A, KMT2C, KMT2D, KNSTRN, KRAS, KTN1, LARP4B, LASP1, LATS1, LATS2, LCK, LCP1, LEF1, LEPROTL1, LIFR, LMNA, LMO1, LMO2, LPP, LRIG3, LRP1B, LSM14A, LYL1, LZTR1, MACC1, MAF, MAFB, MALT1, MAML2, MAP2K1, MAP2K2, MAP2K4, MAP3K1, MAP3K13, MAPK1, MAX, MDM2, MDM4, MECOM, MED12, MEN1, MET, MGMT, MITF, MLF1, MLH1, MLLT1, MLLT10, MLLT11, MLLT3, MLLT6, MN1, MNX1, MPL, MSH2, MSH6, MSI2, MSN, MTOR, MUC1, MUC16, MUC4, MUTYH, MYB, MYC, MYCL, MYCN, MYD88, MYH11, MYH9, MYO5A, MYOD1, N4BP2, NAB2, NACA, NBEA, NBN, NCKIPSD, NCOA1, NCOA2, NCOA4, NCOR1, NCOR2, NDRG1, NF1, NF2, NFATC2, NFE2L2, NFIB, NFKB2, NFKBIE, NIN, NKX2-1, NONO, NOTCH1, NOTCH2, NPM1, NR4A3, NRAS, NRG1, NSD1, NT5C2, NTHL1, NTRK1, NTRK3, NUMA1, NUP214, NUP98, OLIG2, OMD, P2RY8, PABPC1, PAFAH1B2, PALB2, PATZ1, PAX3, PAX5, PAX7, PAX8, PBRM1, PBX1, PCBP1, PCM1, PDCD1LG2, PDE4DIP, PDGFB, PDGFRA, PDGFRB, PER1, PHF6, PHOX2B, PICALM, PIK3CA, PIK3CB, PIK3R1, PIM1, PLAG1, PLCG1, PML, PMS1, PMS2, POLD1, POLE, POLG, POLQ, POT1, POU2AF1, PPARG, PPFIBP1, PPM1D, PPP2R1A, PPP6C, PRCC, PRDM1, PRDM16, PRDM2, PREX2, PRF1, PRKACA, PRKAR1A, PRKCB, PRPF40B, PRRX1, PSIP1, PTCH1, PTEN, PTK6, PTPN11, PTPN13, PTPN6, PTPRB, PTPRC, PTPRD, PTPRK, PTPRT, PWWP2A, QKI, RABEP1, RAC1, RAD17, RAD21, RAD51B, RAF1, RALGDS, RANBP2, RAP1GDS1, RARA, RB1, RBM10, RBM15, RECQL4, REL, RET, RFWD3, RGPD3, RGS7, RHOA, RHOH, RNF213, RNF43, ROBO2, ROS1, RPL10, RPL22, RPL5, RPN1, RSPO2, RSPO3, RUNX1, RUNX1T1, S100A7, SALL4, SBDS, SDC4, SDHA, SDHAF2, SDHB, SDHC, SDHD, SET, SETBP1, SETD2, SETDB1, SF3B1, SFPQ, SFRP4, SGK1, SH2B3, SH3GL1, SIRPA, SIX1, SIX2, SKI, SLC34A2, SLC45A3, SMAD2, SMAD3, SMAD4, SMARCA4, SMARCB1, SMARCD1, SMARCE1, SMC1A, SMO, SND1, SNX29, SOCS1, SOX2, SOX21, SPEN, SPOP, SRC, SRGAP3, SRSF2, SS18, SS18L1, SSX1, SSX4, STAG1, STAG2, STAT3, STAT5B, STAT6, STIL, STK11, STRN, SUFU, SUZ12, SYK, TAF15, TAL1, TAL2, TBL1XR1, TBX3, TCEA1, TCF12, TCF3, TCF7L2, TEC, TERT, TET1, TET2, TFE3, TFEB, TFPT, TFRC, TGFBR2, THRAP3, TLX1, TLX3, TMEM127, TMPRSS2, TNC, TNFAIP3, TNFRSF14, TNFRSF17, TOP1, TP53, TP63, TPM3, TPM4, TPR, TRA, TRAF7, TRIM24, TRIM27, TRIM33, TRIP11, TRRAP, TSC1, TSC2, TSHR, U2AF1, UBR5, USP44, USP6, USP8, VAV1, VHL, VTI1A, WAS, WIF1, WNK2, WRN, WT1, WWTR1, XPA, XPC, XPO1, YWHAE, ZBTB16, ZCCHC8, ZEB1, ZFHX3, ZMYM2, ZMYM3, ZNF331, ZNF384, ZNF429, ZNF479, ZNF521, ZNRF3, ZRSR2
Column: 41467_2021_27889_MOESM9_ESM.xlsx-Stomach-Supplementary_Table_7_SNV_driver_results_with_univariate_and_multivariate_coefficient_estimates_p-values_and_q-values
Caption: of statistically significant results in Supplementary Data 2, and full results in Supplementary Data 3–**7**  Supplementary Data 7

Genes (445): A1CF, ABL1, ABL2, ACVR1, ACVR2A, AFF1, AKAP9, AKT1, AKT2, AKT3, ALDH2, ALK, AMER1, ANK1, APC, AR, ARAF, ARHGAP26, ARHGEF10, ARHGEF10L, ARID1A, ARID1B, ARID2, ASPSCR1, ASXL1, ASXL2, ATM, ATP1A1, ATP2B3, ATR, ATRX, AXIN1, AXIN2, B2M, BAP1, BARD1, BCL10, BCL11A, BCL11B, BCL2, BCL2L12, BCL6, BCL9, BCLAF1, BCOR, BCORL1, BIRC3, BIRC6, BLM, BMPR1A, BRAF, BRCA1, BRCA2, BRD3, BRD4, BRIP1, BTK, CACNA1D, CALR, CANT1, CARD11, CASP8, CBFB, CBL, CCDC6, CCND1, CCND2, CCND3, CCNE1, CD209, CD274, CD28, CD74, CD79A, CD79B, CDC73, CDH1, CDH10, CDH11, CDK12, CDK4, CDK6, CDKN1A, CDKN1B, CDKN2A, CDKN2C, CEBPA, CHD2, CHD4, CHEK2, CIC, CLTC, CLTCL1, COL1A1, COL2A1, COL3A1, CPEB3, CREBBP, CRLF2, CRTC1, CSF1R, CSF3R, CSMD3, CTCF, CTNNB1, CTNND1, CTNND2, CUL3, CUX1, CXCR4, CYLD, CYP2C8, CYSLTR2, DAXX, DCAF12L2, DCC, DDR2, DGCR8, DICER1, DNAJB1, DNM2, DNMT3A, DROSHA, EBF1, EED, EGFR, EIF1AX, EIF3E, EIF4A2, ELF3, ELF4, ELL, EP300, EPAS1, EPHA3, EPHA7, ERBB2, ERBB3, ERBB4, ERC1, ERCC2, ERCC3, ERCC4, ERCC5, ERG, ESR1, ETV1, ETV5, ETV6, EXT1, EXT2, EZH2, EZR, FAM131B, FAM135B, FAM47C, FANCA, FANCC, FANCD2, FANCF, FANCG, FAT1, FAT3, FBXO11, FBXW7, FCGR2B, FGFR1, FGFR2, FGFR3, FGFR4, FH, FLCN, FLNA, FLT3, FLT4, FOXA1, FOXL2, FOXO1, FOXP1, FUBP1, GATA1, GATA2, GATA3, GLI1, GMPS, GNA11, GNAQ, GNAS, GOLGA5, GPC5, GRIN2A, H3-3A, H3-3B, H3C2, HIF1A, HNF1A, HOOK3, HRAS, HSP90AA1, ID3, IDH1, IDH2, IKZF1, IL7R, IRF4, IRS4, ITGAV, JAK1, JAK2, JAK3, JUN, KDM5A, KDM5C, KDM6A, KDR, KDSR, KEAP1, KIAA1549, KIT, KLF4, KLF6, KMT2A, KMT2C, KMT2D, KNSTRN, KRAS, LATS1, LATS2, LCK, LEF1, LMO1, LPP, LRIG3, LRP1B, LZTR1, MALT1, MAP2K1, MAP2K2, MAP2K4, MAP3K1, MAP3K13, MAPK1, MAX, MDM2, MDM4, MED12, MEN1, MET, MITF, MLH1, MLLT1, MN1, MNX1, MPL, MSH2, MSH6, MSI2, MTOR, MUC1, MUC16, MUTYH, MYC, MYCL, MYCN, MYD88, MYO5A, MYOD1, N4BP2, NAB2, NBEA, NBN, NCKIPSD, NCOA4, NCOR1, NCOR2, NF1, NF2, NFE2L2, NIN, NKX2-1, NOTCH1, NOTCH2, NPM1, NR4A3, NRAS, NRG1, NSD1, NTHL1, NTRK1, NTRK3, NUMA1, NUP214, PABPC1, PALB2, PAX5, PAX8, PBRM1, PCBP1, PCM1, PDCD1LG2, PDE4DIP, PDGFRA, PDGFRB, PHF6, PHOX2B, PIK3CA, PIK3CB, PIK3R1, PIM1, PLAG1, PLCG1, PML, PMS1, PMS2, POLD1, POLE, POLQ, POU2AF1, PPARG, PPM1D, PPP2R1A, PPP6C, PRDM1, PRDM16, PREX2, PRKAR1A, PRKCB, PRPF40B, PSIP1, PTCH1, PTEN, PTPN11, PTPN13, PTPRB, PTPRD, PTPRK, PTPRT, PWWP2A, RABEP1, RAC1, RAD17, RAD21, RAD51B, RAF1, RANBP2, RARA, RB1, RBM10, RBM15, RECQL4, REL, RET, RFWD3, RGPD3, RHOA, RNF43, ROBO2, ROS1, RPN1, RUNX1, RUNX1T1, S100A7, SDC4, SDHA, SDHAF2, SDHB, SDHC, SDHD, SETBP1, SETD2, SETDB1, SF3B1, SH2B3, SLC34A2, SMAD2, SMAD3, SMAD4, SMARCA4, SMARCB1, SMARCD1, SMC1A, SMO, SOCS1, SOX2, SOX21, SPEN, SPOP, SRC, SRSF2, SSX1, STAG1, STAG2, STAT3, STAT5B, STAT6, STK11, SUFU, SUZ12, SYK, TBX3, TCF3, TCF7L2, TERT, TET1, TET2, TFE3, TFEB, TGFBR2, TMEM127, TMPRSS2, TNC, TNFAIP3, TNFRSF14, TOP1, TP53, TP63, TPM3, TPR, TRAF7, TRIM24, TRIM33, TRIP11, TRRAP, TSC1, TSC2, TSHR, U2AF1, UBR5, USP6, VHL, VTI1A, WNK2, WRN, WT1, WWTR1, XPA, XPO1, YWHAE, ZFHX3, ZMYM3, ZNF384, ZNF479, ZNF521, ZNRF3, ZRSR2
Column: 41467_2021_27889_MOESM9_ESM.xlsx-ThyroidCancer-Supplementary_Table_7_SNV_driver_results_with_univariate_and_multivariate_coefficient_estimates_p-values_and_q-values
Caption: of statistically significant results in Supplementary Data 2, and full results in Supplementary Data 3–**7**  Supplementary Data 7

Genes (342): ABL1, ACVR1, AFF1, AFF3, AKT1, AKT2, AKT3, ALK, AMER1, APC, AR, ARAF, ARHGAP5, ARID1A, ARID1B, ARID2, ASXL1, ASXL2, ATM, ATR, ATRX, AXIN1, AXIN2, B2M, BAP1, BARD1, BCL10, BCL11B, BCL2, BCL6, BCL9, BCL9L, BCOR, BIRC3, BLM, BMP5, BMPR1A, BRAF, BRCA1, BRCA2, BRD4, BRIP1, BTK, CALR, CARD11, CARS1, CASP8, CBFB, CBL, CBLC, CCND1, CCND2, CCND3, CCNE1, CD274, CD79A, CD79B, CDC73, CDH1, CDH11, CDK12, CDK4, CDK6, CDKN1A, CDKN1B, CDKN2A, CDKN2C, CEBPA, CHD2, CHEK2, CIC, CLIP1, CLTC, CREBBP, CRLF2, CSF1R, CSF3R, CTCF, CTNNB1, CTNND2, CUL3, CXCR4, CYLD, CYSLTR2, DAXX, DCAF12L2, DDR2, DDX10, DDX5, DICER1, DNAJB1, DNMT3A, DROSHA, EBF1, EED, EGFR, EIF1AX, EIF4A2, ELF3, EP300, EPAS1, EPHA3, EPHA7, EPS15, ERBB2, ERBB3, ERBB4, ERCC2, ERCC3, ERCC4, ERCC5, ERG, ESR1, ETV1, ETV6, EZH2, FAM47C, FANCA, FANCC, FAT1, FAT4, FBXW7, FGFR1, FGFR2, FGFR3, FGFR4, FH, FIP1L1, FLCN, FLI1, FLNA, FLT3, FLT4, FOXA1, FOXL2, FOXO1, FOXP1, FUBP1, GATA1, GATA2, GATA3, GLI1, GNA11, GNAQ, GNAS, GRIN2A, H3-3A, H3-3B, H3C2, HNF1A, HOXA11, HRAS, ID3, IDH1, IDH2, IKZF1, IL7R, IRF4, IRS4, JAK1, JAK2, JAK3, JUN, KDM5A, KDM5C, KDM6A, KDR, KEAP1, KIF5B, KIT, KLF4, KMT2A, KMT2C, KMT2D, KNSTRN, KRAS, LATS1, LATS2, LIFR, LMO1, LRP1B, LZTR1, MALT1, MAML2, MAP2K1, MAP2K2, MAP2K4, MAP3K1, MAP3K13, MAPK1, MAX, MDM2, MDM4, MECOM, MED12, MEN1, MET, MITF, MLH1, MLLT1, MPL, MSH2, MSH6, MSI2, MTOR, MUC1, MUC16, MUTYH, MYC, MYCL, MYCN, MYD88, MYOD1, NBN, NCOA2, NCOR1, NDRG1, NF1, NF2, NFE2L2, NOTCH1, NOTCH2, NPM1, NRAS, NRG1, NSD1, NTHL1, NTRK1, NTRK3, PALB2, PAX5, PAX7, PBRM1, PDCD1LG2, PDGFRA, PDGFRB, PHOX2B, PIK3CA, PIK3CB, PIK3R1, PIM1, PLAG1, PMS1, PMS2, POLD1, POLE, POLQ, PPARG, PPFIBP1, PPM1D, PPP2R1A, PPP6C, PRDM1, PREX2, PRKAR1A, PTCH1, PTEN, PTPN11, PTPRD, PTPRT, RAC1, RAD21, RAD51B, RAF1, RARA, RB1, RBM10, RBM15, RECQL4, REL, RET, RHOA, RNF213, RNF43, ROS1, RPN1, RUNX1, SDHA, SDHAF2, SDHB, SDHC, SDHD, SET, SETD2, SF3B1, SFPQ, SGK1, SH2B3, SLC34A2, SMAD2, SMAD3, SMAD4, SMARCA4, SMARCB1, SMARCD1, SMO, SND1, SOCS1, SOX2, SPEN, SPOP, SRC, SRSF2, STAG2, STAT3, STAT5B, STAT6, STK11, SUFU, SUZ12, SYK, TBX3, TCF3, TCF7L2, TERT, TET1, TET2, TGFBR2, TMEM127, TMPRSS2, TNFAIP3, TNFRSF14, TOP1, TP53, TP63, TPM3, TRAF7, TRRAP, TSC1, TSC2, TSHR, U2AF1, VHL, WIF1, WNK2, WT1, WWTR1, XPO1, ZFHX3, ZMYM3, ZNF479, ZRSR2
Column: 41467_2021_27889_MOESM9_ESM.xlsx-ThymicCancer-Supplementary_Table_7_SNV_driver_results_with_univariate_and_multivariate_coefficient_estimates_p-values_and_q-values
Caption: of statistically significant results in Supplementary Data 2, and full results in Supplementary Data 3–**7**  Supplementary Data 7

Genes (676): A1CF, ABI1, ABL1, ABL2, ACSL3, ACSL6, ACVR1, ACVR2A, AFF1, AFF3, AFF4, AKAP9, AKT1, AKT2, AKT3, ALDH2, ALK, AMER1, ANK1, APC, APOBEC3B, AR, ARAF, ARHGAP26, ARHGAP5, ARHGEF10, ARHGEF10L, ARHGEF12, ARID1A, ARID1B, ARID2, ARNT, ASPSCR1, ASXL1, ASXL2, ATF1, ATIC, ATM, ATP1A1, ATP2B3, ATR, ATRX, AXIN1, AXIN2, B2M, BAP1, BARD1, BAX, BAZ1A, BCL10, BCL11A, BCL11B, BCL2, BCL2L12, BCL3, BCL6, BCL7A, BCL9, BCL9L, BCLAF1, BCOR, BCORL1, BCR, BIRC3, BIRC6, BLM, BMP5, BMPR1A, BRAF, BRCA1, BRCA2, BRD3, BRD4, BRIP1, BTK, BUB1B, CACNA1D, CALR, CAMTA1, CANT1, CARD11, CARS1, CASP3, CASP8, CASP9, CBFA2T3, CBFB, CBL, CBLB, CBLC, CCDC6, CCNB1IP1, CCNC, CCND1, CCND2, CCND3, CCNE1, CCR4, CCR7, CD209, CD274, CD28, CD74, CD79A, CD79B, CDC73, CDH1, CDH10, CDH11, CDH17, CDK12, CDK4, CDK6, CDKN1A, CDKN1B, CDKN2A, CDKN2C, CDX2, CEBPA, CEP43, CHCHD7, CHD2, CHD4, CHEK2, CHIC2, CHST11, CIC, CIITA, CLIP1, CLP1, CLTC, CLTCL1, CNBD1, CNBP, CNOT3, CNTNAP2, COL1A1, COL2A1, COL3A1, COX6C, CPEB3, CREB1, CREB3L1, CREB3L2, CREBBP, CRLF2, CRNKL1, CRTC1, CRTC3, CSF1R, CSF3R, CSMD3, CTCF, CTNNA2, CTNNB1, CTNND1, CTNND2, CUL3, CUX1, CXCR4, CYLD, CYP2C8, CYSLTR2, DAXX, DCAF12L2, DCC, DCTN1, DDB2, DDIT3, DDR2, DDX10, DDX3X, DDX5, DDX6, DEK, DGCR8, DICER1, DNAJB1, DNM2, DNMT3A, DROSHA, EBF1, ECT2L, EED, EGFR, EIF1AX, EIF3E, EIF4A2, ELF3, ELF4, ELK4, ELL, ELN, EML4, EP300, EPAS1, EPHA3, EPHA7, EPS15, ERBB2, ERBB3, ERBB4, ERC1, ERCC2, ERCC3, ERCC4, ERCC5, ERG, ESR1, ETNK1, ETV1, ETV4, ETV5, ETV6, EWSR1, EXT1, EXT2, EZH2, EZR, FAM131B, FAM135B, FAM47C, FANCA, FANCC, FANCD2, FANCE, FANCF, FANCG, FAS, FAT1, FAT3, FAT4, FBLN2, FBXO11, FBXW7, FCGR2B, FCRL4, FEN1, FES, FEV, FGFR1, FGFR2, FGFR3, FGFR4, FH, FHIT, FIP1L1, FKBP9, FLCN, FLI1, FLNA, FLT3, FLT4, FNBP1, FOXA1, FOXL2, FOXO1, FOXO3, FOXO4, FOXP1, FOXR1, FUBP1, FUS, GAS7, GATA1, GATA2, GATA3, GLI1, GMPS, GNA11, GNAQ, GNAS, GOLGA5, GOPC, GPC3, GPC5, GPHN, GRIN2A, GRM3, H3-3A, H3-3B, H3C2, H4C9, HERPUD1, HIF1A, HIP1, HLA-A, HLF, HNF1A, HNRNPA2B1, HOOK3, HOXA11, HOXA13, HOXA9, HOXC11, HOXC13, HOXD11, HOXD13, HRAS, HSP90AA1, HSP90AB1, ID3, IDH1, IDH2, IGF2BP2, IKBKB, IKZF1, IL2, IL21R, IL6ST, IL7R, IRF4, IRS4, ISX, ITGAV, ITK, JAK1, JAK2, JAK3, JAZF1, JUN, KCNJ5, KDM5A, KDM5C, KDM6A, KDR, KDSR, KEAP1, KIAA1549, KIF5B, KIT, KLF4, KLF6, KLK2, KMT2A, KMT2C, KMT2D, KNSTRN, KRAS, KTN1, LARP4B, LASP1, LATS1, LATS2, LCK, LCP1, LEF1, LEPROTL1, LIFR, LMNA, LMO1, LMO2, LPP, LRIG3, LRP1B, LSM14A, LYL1, LZTR1, MACC1, MAF, MAFB, MALT1, MAML2, MAP2K1, MAP2K2, MAP2K4, MAP3K1, MAP3K13, MAPK1, MAX, MDM2, MDM4, MECOM, MED12, MEN1, MET, MGMT, MITF, MLF1, MLH1, MLLT1, MLLT10, MLLT11, MLLT3, MLLT6, MN1, MPL, MSH2, MSH6, MSI2, MSN, MTOR, MUC1, MUC16, MUC4, MUTYH, MYB, MYC, MYCL, MYCN, MYD88, MYH11, MYH9, MYO5A, MYOD1, N4BP2, NAB2, NACA, NBEA, NBN, NCKIPSD, NCOA1, NCOA2, NCOA4, NCOR1, NCOR2, NDRG1, NF1, NF2, NFATC2, NFE2L2, NFIB, NFKB2, NFKBIE, NIN, NONO, NOTCH1, NOTCH2, NPM1, NR4A3, NRAS, NRG1, NSD1, NT5C2, NTHL1, NTRK1, NTRK3, NUMA1, NUP214, NUP98, OMD, P2RY8, PABPC1, PAFAH1B2, PALB2, PATZ1, PAX3, PAX5, PAX7, PAX8, PBRM1, PBX1, PCBP1, PCM1, PDCD1LG2, PDE4DIP, PDGFB, PDGFRA, PDGFRB, PER1, PHF6, PHOX2B, PICALM, PIK3CA, PIK3CB, PIK3R1, PIM1, PLAG1, PLCG1, PML, PMS1, PMS2, POLD1, POLE, POLG, POLQ, POT1, POU2AF1, POU5F1, PPARG, PPFIBP1, PPM1D, PPP2R1A, PPP6C, PRCC, PRDM1, PRDM16, PRDM2, PREX2, PRF1, PRKACA, PRKAR1A, PRKCB, PRPF40B, PRRX1, PSIP1, PTCH1, PTEN, PTK6, PTPN11, PTPN13, PTPN6, PTPRB, PTPRC, PTPRD, PTPRK, PTPRT, PWWP2A, QKI, RABEP1, RAC1, RAD17, RAD21, RAD51B, RAF1, RALGDS, RANBP2, RAP1GDS1, RARA, RB1, RBM10, RBM15, RECQL4, REL, RET, RFWD3, RGPD3, RGS7, RHOA, RHOH, RNF213, RNF43, ROBO2, ROS1, RPL10, RPL22, RPL5, RPN1, RSPO2, RSPO3, RUNX1, RUNX1T1, S100A7, SALL4, SBDS, SDC4, SDHA, SDHAF2, SDHB, SDHC, SDHD, SET, SETBP1, SETD2, SETDB1, SF3B1, SFPQ, SFRP4, SGK1, SH2B3, SH3GL1, SIRPA, SIX1, SIX2, SLC34A2, SLC45A3, SMAD2, SMAD3, SMAD4, SMARCA4, SMARCB1, SMARCD1, SMARCE1, SMC1A, SMO, SND1, SNX29, SOCS1, SOX2, SOX21, SPEN, SPOP, SRC, SRGAP3, SRSF2, SS18, SS18L1, SSX1, SSX4, STAG1, STAG2, STAT3, STAT5B, STAT6, STIL, STK11, STRN, SUFU, SUZ12, SYK, TAF15, TAL1, TAL2, TBL1XR1, TBX3, TCEA1, TCF12, TCF3, TCF7L2, TCL1A, TEC, TERT, TET1, TET2, TFE3, TFEB, TFG, TFPT, TFRC, TGFBR2, THRAP3, TLX1, TLX3, TMEM127, TMPRSS2, TNC, TNFAIP3, TNFRSF14, TNFRSF17, TOP1, TP53, TP63, TPM3, TPM4, TPR, TRA, TRAF7, TRIM24, TRIM27, TRIM33, TRIP11, TRRAP, TSC1, TSC2, TSHR, U2AF1, UBR5, USP44, USP6, USP8, VAV1, VHL, VTI1A, WAS, WIF1, WNK2, WRN, WT1, WWTR1, XPA, XPC, XPO1, YWHAE, ZBTB16, ZCCHC8, ZEB1, ZFHX3, ZMYM2, ZMYM3, ZNF331, ZNF384, ZNF429, ZNF479, ZNF521, ZNRF3, ZRSR2
Column: 41467_2021_27889_MOESM9_ESM.xlsx-EndometrialCancer-Supplementary_Table_7_SNV_driver_results_with_univariate_and_multivariate_coefficient_estimates_p-values_and_q-values
Caption: of statistically significant results in Supplementary Data 2, and full results in Supplementary Data 3–**7**  Supplementary Data 7

Paper: PMC8752853 (part 5 of 5)
